Paper: PMC8024726
Source: Rummagene, which extracts columns of genes from supplementary tables. Genes are given as human symbols even where the study used another organism, and not in the table's order.

Column: MOL2-15-987-s006.docx-0-Gene_Symbol
Caption: significant (Fig. 1C). Fold changes and P‐values for all comparisons are listed in Table **S1**  Table S1. Tabular data shows the fold change of 14 genes in 5 different two‐group comparisons. Table S2. STR profiling. Table S3. TSPAN1 score of immunohistochemical staining  Click here for additional data file
Genes (14): PKP3 TMEM184A MUC20 B4GALNT3 ERBB3 BSPRY CDK2AP2 SGK2 KRT19 EPS8L1 TSPAN1 EPCAM B3GNT3 SYTL1
